Gene lists read by software from the paper's tables and supplementary files (Rummagene). Names were converted to human gene symbols, whatever the organism studied; row order is not kept.

Genes (14): MT-ATP6, MT-CO3, MT-ND4, MT-ND1, MT-ND3, MT-ATP8, MT-CO1, MT-ND4L, MT-CO2, CR2, MT-ND5, MT-ND2, CR1, MT-ND6
Column: Table5.DOCX-0-Gene; fgene-13-922634.nxml--Gene; Table4.DOCX-0-Gene
Caption: Click here for additional data file

Paper: PMC9213810
